Paper: PMC6731305
Gene lists read by software from the paper's tables and supplementary files (Rummagene). Names were converted to human gene symbols, whatever the organism studied; row order is not kept.

Column: 41467_2019_12004_MOESM6_ESM.xlsx-Sup_Fig_2a-Unnamed_2
Caption: Source Data
Genes (5): CHRNA3 CHRNA4 CHRNA7 CHRNB2 CHRNB4
